Source: Rummagene, which extracts columns of genes from supplementary tables. Genes are given as human symbols even where the study used another organism, and not in the table's order.

Genes (7): DIP2A, KDM3A, RGS12, RIF1, SEMA4D, SMC4, TMEFF2
Column: DataSheet1.docx-0-gene

Paper: PMC12321524
